Gene lists read by software from the paper's tables and supplementary files (Rummagene). Names were converted to human gene symbols, whatever the organism studied; row order is not kept.

Genes (207): AARS1 ABCC4 ABRAXAS1 ACOT2 ADORA2B AGAP1 AKNA ALDH18A1 ALDH1L2 ALDH2 ALOXE3 ANGPTL3 ANGPTL4 AP3S2 APOE AR ARHGDIA ARHGEF2 ASB1 ASCC2 ASNS ATAD2 ATF3 ATF5 ATF6 ATG10 ATG3 ATG5 ATG7 ATOH8 BBS10 BCAT2 BECN1 BMAL1 BRF2 CA9 CARS1 CBX4 CCDC9 CD74 CDCP1 CDH24 CDSN CEBPB CEBPD CEBPG CHAC1 CILK1 CLCN3 CLTCL1 CNPPD1 CRISPLD2 CSTF2T CTCF CXADR CYB5R1 DDR2 DNAJA3 DNAJB1 DNAJB5 DPF2 DPYSL2 DUSP1 DUSP6 DYSF EEIG1 EIF2S2 EIF3C EMILIN1 EPO EPRS1 ERLIN1 ERO1A EVI2A FADS3 FARSB FGF19 FGF21 FMNL1 G0S2 GADD45A GDF15 GEMIN7 GFPT1 GHITM GNPNAT1 GPAT3 GPT2 GTPBP2 HARS1 HAS2 HDAC1 HDAC8 HERPUD1 HFE HSPA5 HYOU1 IARS1 IFT172 IHH IL2 JAG1 JDP2 KCTD14 KDM6B KDM7A KLF9 KRTCAP2 LAMP3 LARP1 LARS1 LECT2 LEPROTL1 LGALS3 LONP1 LURAP1L LZTFL1 MCL1 MKNK2 MKX MLPH MOCS3 MTA1 MTHFD2 MTM1 NARS1 NCOA7 NFE2L1 NFIL3 NFU1 NLRP1 NNMT NRIP2 NUPR1 OTUB2 PACSIN2 PAQR3 PCK2 PHYHD1 PLIN2 PNLIP PNRC2 PPARG PRDM15 PRICKLE1 PSAT1 PSEN1 PTN RGMB RHBDD1 RHBDD2 RND3 RUNX2 S100A6 SESN2 SETX SIAH1 SLC20A1 SLC38A2 SLC3A2 SLC7A1 SLC7A11 SLC7A5 SNAI2 SNAI3 SNCG SREBF1 SREBF2 SS18L2 STC2 STEAP1 STOX1 TAB2 TAF15 TARS1 TBPL1 TES TIPIN TLR2 TMEM11 TNFAIP6 TNFSF11 TRIB3 TSC22D3 TSPYL4 TUFT1 TXNL4B TXNRD1 UBE2G2 VARS1 VEGFA VLDLR WARS1 WDR36 WIPI1 XBP1 XPOT YARS1 YPEL5 ZBTB18 ZBTB38 ZC3HAV1 ZFP69B ZNF268 ZNF419 ZNF598 ZNF682
Column: Table_2.DOCX-0-Product_of_putative_ATF4_target_gene
Caption: **Supplementary Table 2**  Click here for additional data file

Genes (37): ABRAXAS2 ATF3 ATF4 CAVIN1 CAVIN2 CAVIN4 CEBPA CEBPB CEBPD CEBPE CEBPG CENPF CREBBP CREBZF DAPK3 DDIT3 DISC1 FOS FOSL1 GABBR1 GABBR2 ID2 JUN JUNB JUND LUZP1 MAF MYOD1 NFE2L1 NFE2L2 POLR2C PSMC3IP SYNC TCF15 TCF4 TRIB3 TXLNG
Column: Table_1.DOCX-0-ATF4_interacting_protein
Caption: complete list of all observed ATF4-interactors, target genes and PTMs can be found in **Supplementary Tables 1**  Click here for additional data file

Genes (12): ATF3 ATF4 CEBPA CEBPB CEBPE CEBPG CREBZF FOS JUN JUNB MAF NFE2L1
Column: fnmol-16-1112253.nxml--ATF4-dimerisation_partner
Caption: 14 ATF4 dimerisation partners (Table 1), and 41 genes that are regulated by ATF4 (**Table 2**)  Targets known to be regulated by ATF4DDIT3/CHOPASNSTRIB3ATF3VEGFAMTHFD2SLC7A11FGF21AARSCEBPBCHAC1DDIT4/REDD1GPT2LC3B/ MAP1LC3BPPP1R15A /GADD34PSAT1WARSALDH18A1ATG7BGLAP (Osteocalcin)CDSNEIF2S2EPRSFGF19GARSGDF15HERPUD1HSPA5IARSJDP2KDM7ALARSmiR-552MKNK2NARSPTGS2/COX2SARSSQSTM1/P62VARSVLDLRYARS

Genes (31): AARS1 ALDH18A1 ASNS ATF3 ATG7 CDSN CEBPB CHAC1 EIF2S2 EPRS1 FGF19 FGF21 GDF15 GPT2 HERPUD1 HSPA5 IARS1 JDP2 KDM7A LARS1 MKNK2 MTHFD2 NARS1 PSAT1 SLC7A11 TRIB3 VARS1 VEGFA VLDLR WARS1 YARS1
Column: fnmol-16-1112253.nxml--Product_of_ATF4_target_gene

Paper: PMC9941348
